Paper: PMC9010637 (part 1 of 3)
Source: Rummagene, which extracts columns of genes from supplementary tables. Genes are given as human symbols even where the study used another organism, and not in the table's order.

Column: mmc2.xlsx-S4-Unnamed_1
Caption: Supplemental Table S1
Genes (2389): VPS13A, AHSA1, NUMA1, GDI1, POLR2I, BCAT2, EIF3K, RRS1, STAT5B, DNAJA3, PRPF38B, RAB3GAP1, HPCAL1, PGK1, ELOC, POLR3A, RTF1, PPID, RPL7A, RBM39, PM20D2, STK17B, FABP5, PLG, GCSH, NECAP2, RPL18A, ELMO1, MYL12B, XRCC5, SERBP1, CPNE3, SACM1L, YTHDC1, MRPS7, CWC15, CAP1, BLOC1S5, RPL32, DIS3, SRSF11, SEH1L, IMPA1, IDI1, SF3A1, TMED9, WDHD1, TRAPPC13, CORO1A, DYNC1LI1, ARHGDIA, INTS9, VPS33B, DYNC1H1, NUP93, PUF60, ANXA7, RPN1, PPP5C, CSE1L, RAB43, RBM42, KIN, LAS1L, LOC102724594, ENO3, PAIP2, LONP1, HDGF, CAMK2D, TMEM120A, INTS15, TRMT10C, QDPR, KPNA2, BMS1, SMARCD2, VPS13C, DHX8, LARP4B, CDKN2AIP, EXOSC4, FLNB, TCF25, APIP, MICAL1, ATAD1, RHOT1, NFKB1, ATIC, SEC24D, RPS8, GAPVD1, PSME1, PHPT1, DCTPP1, UBA2, TYMS, CHAF1A, GSDMD, CHCHD3, EXOSC1, GNA15, DCK, AGO3, TRMT112, SMN1, PDHX, SUMO1, DUS3L, FAHD2B, BCAT1, DIMT1, ZYX, SSU72, TPT1, ATP5MF, NCAPD3, GPN3, SYK, AFG2B, CDC23, GUK1, TPI1, GPI, VDAC2, CDK5RAP3, UBE2D3, RBBP7, DDX17, RPS6, RPL5, ESD, XRN2, QPRT, CPT1A, TNPO1, KARS1, CPSF4, LRRC20, PPP6C, VPS11, DNAJC9, RAC2, OSBPL3, DLGAP5, DLD, NDUFB9, DHFR, SUCLA2, UFL1, HNRNPH1, AHCYL1, TK1, ESYT1, PGM2, HSD17B10, DDX46, OAS3, RBBP4, ATP1A3, WDR5, XRCC1, PDCD2L, PDS5A, CHAC2, NCAPG2, RACK1, VAT1, MYO6, HSDL2, MAP2K4, SUZ12, CELF1, RRP1, DNAJC17, NUDC, WAC, RAB1A, CSRP1, ARF3, TXNL1, CRYBG1, QRICH1, CRLF3, TOE1, RNF114, GSTK1, MLH1, NUBP2, TP53BP1, PSME3, CEBPZ, ECHS1, GTPBP1, POLR2C, BNIP1, KDM5B, PPP2R5E, TPM4, HNRNPM, UBE3A, XPOT, ATP1B3, CCZ1B, HECTD1, TRUB1, RPA2, ACTN4, ATPAF1, NIT1, SNRNP200, ANKRD28, CCT4, PRDX2, FDPS, PSMC1, SH3GLB2, DUSP3, DPAGT1, VARS1, DHX40, IWS1, PPP6R3, RPTOR, TEX30, AMDHD2, KDM3A, APRT, ABHD14B, TMX1, STX18, PRKAR1B, TAPBP, COPG2, HGF, TNPO3, MRTO4, SAMM50, SRSF5, TSR1, RPL23, GPN2, PSMD3, EIF5B, ARID1A, CTCF, PAFAH1B2, RPL36, PSMD10, CBX3, GAMT, SLC30A7, CMSS1, FKBP2, MIEF1, PPM1G, PRKAA1, BZW1, PHF6, LCP2, AP3D1, TARDBP, RPL36AL, APEH, NAPRT, TEX264, EED, ATP5F1C, ATP2A3, AP1B1, HSP90AA1, SCFD1, SMS, ARPC3, DYNLL2, G3BP2, DHX37, TARBP2, SLC7A1, TRNAU1AP, TTI2, UTP15, WDR43, LEO1, CTDP1, HNRNPR, PSMC3IP, FAF2, SYMPK, SFPQ, ARPC1B, UBA6, TSNAX, EIF3CL, JMJD6, RNASEH2C, DENR, HNRNPC, RCSD1, HMGB1, POLR1G, TUBG1, TCF7, ACTR6, PEF1, CHEK1, SCML2, NDUFB10, CD3E, LSM4, TERF2, RUVBL2, PPM1F, TREX1, ATP6V1B2, PPP1R7, TAF15, UQCRH, TSN, MRPS22, PAICS, ACTA1, NAE1, FDFT1, GNB2, SLC1A5, SUGT1, FLII, FLAD1, SEC62, TAF5, GLRX3, HNRNPAB, ADH5, MBD1, SACS, ERP29, MAP7D1, TBC1D10A, MBNL1, ABHD10, SMARCC1, CSTF2, MINPP1, OCIAD2, ARHGAP4, DPH5, ZFR, RAD9A, TUBA1A, ASNS, KAT7, MAFG, TMA16, DDX54, PRPF6, TBC1D10C, PPIL4, CPT2, NOP2, ANKMY2, SMCHD1, FDX1, MOCS2, WRNIP1, PSMA4, UBE2N, SMARCB1, PPIA, RPL13A, TALDO1, KIF22, EWSR1, PPME1, YWHAE, PCBP1, SMARCC2, RPS29, CBFB, NEK9, ARID2, NCAPD2, EPB41, GNAS, STXBP2, MDH2, TRMT61A, SRPK2, JPT2, IPO4, QTRT1, SNRNP40, CAPNS1, P4HB, ABCC1, PITPNB, TMOD3, NHP2, KRAS, PLAA, PTCD3, RUSF1, MCM6, ARPC1A, DDA1, RFC5, COPS7B, DCTN1, DAZAP1, SLC25A19, TUBB2B, HARS1, SRSF3, PRPS1, CCNT1, CCDC47, NOL11, HSPA9, ELAVL1, PLEKHA2, ELAC2, INPP4A, RUVBL1, ARCN1, TOP2A, TBC1D15, MRPS17, SDHB, ATOX1, RAB3IL1, IDH3B, SRRM1, SEC24B, LMAN1, ATL3, ABCE1, GAK, VPS35, CHLSN, LIMS1, NT5DC1, BCLAF1, AP1G1, OXCT1, ECH1, EIF2B3, UBASH3A, NCAPH, SMARCA2, ZNF428, PRDX1, USP14, HNRNPH2, NCKIPSD, RRP9, RTCB, SNU13, NBEAL2, GTPBP3, NUDT3, ANXA5, PARN, GCFC2, TOMM34, DFFB, HSD17B12, ATXN2L, RPS23, NAXE, MRPS18A, NOSIP, EIF3A, EIF5, GMPPB, GPX4, DDB2, NAA20, KIF2A, IRF3, UBR4, KRR1, BIRC6, ADRM1, POFUT1, SLC4A1AP, ERAP1, SRP54, TRIR, SUPT16H, PDF, MECR, MRPL58, PPA1, CCDC25, RPS6KA1, ACTR2, GSTM3, AGPAT5, ICAM2, ATP6V1G1, YTHDF3, CHMP3, LNPK, UQCRC1, CDK12, CPSF6, CKAP5, NUDT2, PTK7, IGF2BP3, SPTBN1, DYRK1A, IKZF1, GALK2, PRC1, ZC3HAV1L, RSRC2, AIMP1, FHL1, UBE2Z, CELF2, DOCK2, SNX2, GCLM, RPS28, PPIF, HINT1, SNRNP70, GLG1, PPP2R5D, TRIM21, ETS1, FLNA, CNOT1, GALE, IDH2, LACTB2, RPUSD2, GPKOW, ZC3HAV1, UBE2O, ACOX1, CAD, CCAR1, TDP1, KPNA6, NDUFAB1, UTP18, MAD1L1, NCOA5, TBL1XR1, REEP5, RNF20, MAP2K1, EPB41L2, ASMTL, GRPEL1, GNAQ, PARK7, PHIP, KLC1, LGMN, PBK, HMGCL, GIMAP7, GIT2, PPP1CA, TRA2A, ACAP1, YKT6, ARPC2, RPA1, ACTR10, LTF, RPL15, MVD, SON, THUMPD1, PGRMC1, RPL27A, XPO1, YARS1, ELP3, CPNE1, NGLY1, PTPN7, MYO18A, RRM1, GSS, HP1BP3, HSPA14, ZMYM2, CHRAC1, SIVA1, HEATR5B, CAPZB, TTLL12, VCL, LIG1, INTS11, KPNB1, PHAX, NTPCR, COX6B1, ROCK2, CDC123, DLAT, LAMP1, PITHD1, NONO, KDM1A, PEPD, GSPT1, DMAP1, VDAC1, MAT2A, SSRP1, U2SURP, HSPA4L, FGFR1OP2, OPA3, GALNT2, DNM2, ZBTB7A, MED20, NUP210, TCP1, DDI2, DYNLL1, NR2C2AP, TCERG1, ACTB, TRIM28, PWP1, ABRACL, BABAM2, HIKESHI, BRIX1, PDIA3, METAP2, MRPS34, IVNS1ABP, KDSR, HNRNPF, ABHD16A, NDUFA8, MTHFD1L, MMS19, TRMT6, UFD1, CANX, UGDH, MRPS16, THOC3, TIA1, CAPZA1, POP1, BORCS6, UPF2, ALKBH2, SPTAN1, PAFAH1B3, CACYBP, PPFIA1, H3C1, FUBP1, NUP188, KIF4A, RAP1B, POLDIP3, COLGALT1, HSPA1A, EXOSC6, RAE1, EIPR1, MOGS, RPL24, NUDT21, YY1, COG8, RAB21, CARMIL2, NRAS, ERI3, RNMT, ALDOC, EML2, PIK3R4, ZW10, PSMB1, PRKCI, HSPH1, FRG1, FHIP2A, SCCPDH, DDX3X, PAK2, RNF213, CZIB, PNPO, CASP3, LYPLA2, PPIP5K2, HNRNPD, COX20, HK1, HEXB, PLEKHF1, HNRNPL, NCBP1, COPB1, BDH2, CAT, RCC1, SNAP23, DFFA, HSP90B1, SBDS, WDR77, TXNDC5, TBCA, SH2D1A, RSL1D1, EFL1, GNPNAT1, FN3KRP, GNAI2, TIAL1, NSDHL, CHD1, VRK1, SF3A3, ACTL6A, SKA1, RAB7A, KCNAB2, TWF2, MAP4K4, AKR1B1, SLC38A1, RBM22, DGKA, KYAT3, HDGFL2, NPM1, BYSL, ETHE1, RNH1, RFC4, ROCK1, NOL10, TUBA4A, OSBPL9, HNRNPA1, DDX56, NUP98, MAP2K3, BCL11B, SNRPA1, VAPA, NAPG, SLBP, MCM4, AQR, DCUN1D1, GTF3C4, DDX23, RABGAP1, NIPSNAP2, YWHAB, PLIN3, ERH, KCTD12, DRG2, RAB3D, NHERF1, CCT8, BCCIP, RRP7A, CFL1, ANXA3, DDX5, MAP2K7, UBR2, FASN, PPP2R2C, SNRPD2, RAC1, DAP3, RBM14, NUTF2, CISD2, ZC3HC1, SRP9, SRPK1, DDX18, CCDC22, DNAJC21, RBMXL1, PAXBP1, STEEP1, MCM7, XPO4, PRPF8, NSF, RARS1, SMC1A, USP47, PPP4C, BUD23, FUBP3, MED30, HELLS, LARP7, ZFAND5, ADO, YTHDF2, CUL1, CWC27, CSTF1, SART1, TKFC, ACADS, PRKCQ, RFC1, SDR39U1, STUB1, PMPCB, PNP, NOAZFP, ADSS2, GPS1, SF1, RHOG, ANAPC1, MCU, AKR1A1, WDR1, SNRPB, CHD1L, RPS17, EXOC5, CAMK2G, PDLIM2, RPL22, SMARCD1, MRPL43, UHRF1, RANGAP1, PPP6R2, SNRPE, ACO1, ZDHHC4, THOC5, RANBP1, PSMB2, FIS1, PRDX5, PIGT, PAFAH1B1, GSK3B, DBN1, NSUN5, PACSIN2, URB2, CPSF1, DDX59, MAPK1, NPTN, DGKZ, IKBKB, PSIP1, CRYZL1, GATD1, SETDB1, C11orf68, SCYL1, LIN7C, KTI12, THEMIS, STAMBP, MYBBP1A, UTP14C, ABI1, PSMB7, TMED7, DHX29, HMGB3, ALDH4A1, PRPF31, DAXX, FTO, SARNP, PPA2, EIF2B5, ANKRD17, AIMP2, PTPRC, ACO2, RNGTT, ETFA, EEF1G, GSR, TSLIG3B, HGS, DHX15, PSMG2, PPT1, IMPDH1, PDCD6IP, CISD1, CUL3, GLO1, TRAPPC10, NACC1, ARHGEF7, ACAP2, NUDT8, SRSF9, RFC2, EIF4E, HUS1, BLMH, EIF5A, NUP205, SH3BP1, SUPV3L1, EIF3D, USP11, THOC1, TSFM, CCDC97, H3-3A, HNRNPA0, XRCC6, HDDC2, DDX19A, PHF5A, LYPLA1, MTHFD1, CLUH, ETFB, ADAT2, LRRC47, INTS1, RRM2, TRIM25, PSMD2, GPHN, TOMM40, BABAM1, SCFD2, OLA1, SRPRB, CHORDC1, CIAPIN1, GIMAP1, DNAAF5, DHPS, RPIA, SPAG5, RBM17, GANAB, PEBP1, SPAG7, EIF6, ANXA1, MRPL21, NISCH, BTAF1, RNASEH2B, FUS, ALDH5A1, MRGBP, COPS2, RPS25, RPN2, SAFB2, RPL17, AKR7A2, SRSF6, CASP7, CNN2, ADPGK, NOP16, TACO1, PREP, BLVRB, SEC23B, ZWILCH, POLR1F, NFKBIB, RASAL1, DCTN3, CD2AP, GET3, CAPG, RPF2, LUC7L3, LIMD2, PARP1, IPO5, TAMM41, BCR, NUP58, GFM1, ACSL4, GTF3C1, C9orf78, CACUL1, EEF1A1, MIF, KIF15, PDHA1, MZB1, USP22, PPP4R2, TKT, H3-4, EBNA1BP2, PRPSAP1, EPRS1, PPP1CB, SUN1, GMPR2, MRPL11, CRKL, DHCR7, PSMG1, DUS1L, TBCE, PIAS4, SLFN11, SATB1, SRP14, SLC25A5, CPVL, HAT1, CHUK, GPX1, METTL26, PRPF39, NIFK, RBM4, HCFC1, FKBP3, SRRM2, ZFAND6, AP2B1, PRDX3, TBC1D10B, NUP50, OGFOD1, GLUD1, DNAJC13, EXOSC10, ECI2, RRP12, GABPA, SETD3, ATP5F1E, GGCT, ZNF326, ARF5, TRMT2A, VPS52, HAGH, SEC13, PPP2R1B, GBE1, SNUPN, PIK3R1, UBE2L3, ERI1, AHSG, FH, CRIP1, WNK1, ANAPC7, HDHD5, GRB2, FAM120A, KHSRP, THOC6, KNTC1, LPXN, SUGP2, FBXO22, GNB1, REXO4, RBM10, GBF1, RTRAF, CPPED1, NAP1L4, CDC27, POLD3, RTCA, EIF4A3, RBBP5, PSMC4, SCP2, CLTC, SH3BGRL3, MBLAC2, GMPS, PMPCA, SMARCA4, RPS14, DHX9, LMNB1, GNL1, UFC1, RHOA, LTA4H, COMT, COTL1, SEC63, CERT1, PGK2, CTPS1, FADD, FPGT, CFAP20, COPS5, SMC3, AKT2, CDYL, ANKRD10, ENO1, NUDT5, PFN1, IFT27, HERC5, MACROH2A1, RAB33A, CSTB, RPLP0, MYO1B, LEMD2, DDX55, SDHA, ANLN, HEATR3, PELI2, COX5B, ACSF3, PABPC1, RBM28, ATP6V1H, NUP153, DCPH1, MARCKSL1, RMND5A, UGGT1, OXSM, GOT2, BANF1, EXOSC9, SPOUT1, TM4SF4, RPS20, EIF3M, RPS21, CTSD, MTMR12, PLS1, POLR2B, DPP9, CSNK1D, ESYT2, SLC1A4, STRAP, BUD31, NXF1, NTMT1, NIPSNAP1, RAN, FKBP8, SUPT5H, TASOR, AGPAT1, TM9SF3, PSMB10, RSBN1, CLPB, TDP2, PSMB3, SRRT, VPS16, CS, USP39, TPR, THEM6, GLRX, TUBA1B, TOP2B, RNASEH2A, TRIP13, ISG15, MRPS11, UBE4A, GCDH, CHERP, PTPN2, RELA, GNL3L, AK2, AHCY, KIF23, EXOSC7, PRKACA, MAZ, STX7, EMG1, TIMELESS, RPS15A, CSTF3, MRPL24, CCAR2, PSMD8, PTPN11, PSMA3, ADD3, MOB4, METTL13, PGAM1, NIPSNAP3A, MCM2, GRSF1, HLA-B, ATXN10, AMPD2, FSCN1, MTA1, AARS1, NBAS, SRP72, MCM5, MACROD1, DDX50, DNAJB1, SHCBP1, KIF11, NUSAP1, RPL9, EXOC1, ANP32A, SPTLC2, IKBKG, MYH10, PSMD11, VCP, LSM5, MYH9, MRPL22, XPO5, RALBP1, SEC61B, CSDE1, CYTL1, PLCG1, SNW1, DARS1, APEX1, MRPS2, NUP37, PSMD9, BRCC3, EIF2S2, CCT3, RBM26, YWHAG, CRNKL1, CDK11B, C5orf22, MAP2K2, LRRC58, POLR1H, COPE, SLIRP, NDUFV1, NSD2, UPF1, PSMA5, CKB, GPATCH11, PLEC, DUT, FMNL1, FBL, TRIM27, SAR1A, PSMA1, UBAP2L, PWP2, NAP1L1, CAPZA2, MAP4, ERO1A, CSNK2A2, CDC37, NT5C2, PYGB, DEK, TONSL, EIF3L, CORO7, LRRFIP1, GFPT1, FKBP4, USP7, ITPA, GRHPR, UQCRC2, HMGCS1, KNL1, SAFB, NUDCD1, TIMM44, COMMD4, PSMB6, EIF3J, KLHDC4, PPAN, CDC5L, DOCK7, RPS4X, PPP2CA, DDX6, HK2, TUBA8, TTC27, NOP10, SSBP3, TXLNG, HDAC1, RASAL3, ATE1, SCAF4, RBM8A, LETM1, VPS26B, ARMC8, TUBB1, UAP1, HNRNPUL1, SSB, MKI67, USP3, DDX21, ARMC6, ABCF2, CAMK1D, BOP1, STXBP1, MRPS27, TOMM70, DHX34, COA6, KIF5B, PPP1R18, SBF1, IPO9, WDR26, HPF1, SRP68, PRPF38A, DCTN4, RPS5, ACTR1A, LRRC59, UBAP2, LUC7L, GTF3A, RDH14, ENDOD1, PRPF19, SMARCE1, RNF181, RUNX1, NME1, RPS12, MPHOSPH8, NUDCD2, DDX41, POLR1B, ZC3H11A, ADAR, IARS2, SYNCRIP, PHB1, CDK5, SF3B5, ATAD2, PGM2L1, PGAM5, DKC1, FKBP1A, ATP6V1C1, RPL3, MAPKAPK3, LRBA, CNPY2, AKAP8L, IRF2BP1, PFDN5, ITGB2, LRRC40, POLR1C, EEF1D, THYN1, UBE2M, GAR1, BAZ1B, PFAS, PRKAR1A, USP24, EIF3H, ACTBL2, PNO1, MDC1, NDUFA7, ACLY, KPNA3, HSPD1, COMMD3, TBL2, EIF2A, ATG3, RPL37A, EZR, METTL16, HNRNPA3, ARRB1, MAP1S, FKBP5, GTF3C2, DNAJA2, ALAD, STK26, ARHGAP1, LARS1, HNRNPK, RPL34, NNT, UBR7, MTCH2, NSA2, PDXP, SIX6, AFG2A, WAPL, PTBP1, PPP1R10, PSMA2, NOB1, M6PR, PRKCSH, UBE2V1, PNMA2, PYCR1, NMD3, THOC2, GINS1, MRPL17, ANP32B, PTPN6, NSMCE1, GMPPA, PSMC5, PSAT1, HEATR1, SPTY2D1, NDUFS2, CYFIP1, RCL1, POTEF, OSBPL11, UBTF, LRPPRC, XAB2, HUWE1, POTEJ, DPYSL2, TXNDC17, CARS1, HADHA, TRAF3IP3, TUBB8, MYG1, ATP1A1, CUL2, HMCES, DNAJC2, DPP3, IFI16, SF3B3, RPL12, LAGE3, KDM7A, IGSF8, CUTC, MMUT, TXN, STIP1, PREB, SMC4, STRBP, NUP155, RAD21, PCCA, MCTS1, HBS1L, SLC25A11, SLC25A6, DIDO1, RBM19, ENOPH1, HPRT1, OSBP, FCF1, CHD4, ANP32E, GFUS, DDX27, TCOF1, ELP1, GLE1, ALDH18A1, DHX16, RTN3, PGLS, DHX30, DDOST, USP5, SRSF7, VDAC3, MDH1, KDM2A, SAR1B, MORF4L1, SURF1, AP3B1, RANBP2, VPS50, FAF1, SND1, GCAT, FNBP1, DGAT1, OPA1, ZNF830, EIF3I, TNFAIP8, MESD, LEF1, SNTB2, PELO, DTYMK, MTA2, NDUFS1, EIF3E, PABPN1L, NARS1, FASTKD2, AIP, CIAO1, MAPRE1, SMAD2, PQBP1, COPG1, DPF2, AGPS, COPB2, DDX39B, PAPSS1, AP2A2, RPS3A, WDFY1, DNAJA1, THUMPD3, UBA5, KDM4B, AGL, NKTR, DTWD2, NMRAL1, CHEK2, MCM3, RPL4, ETF1, ARHGAP15, H3C15, MED23, PML, G6PD, PURA, EXOSC8, THOC7, TPRKB, CHID1, PSMC2, VAPB, PPP1R11, PSMD5, MTOR, RPUSD3, AP2A1, UNK, BUB3, VTA1, TIPRL, ERCC2, PSMD7, PPP1CC, ALDOA, SF3A2, C2CD5, ACOT7, NOA1, NFATC2, PCNA, NADK2, OGDH, RPS2, PPIL1, YWHAH, MAPKAPK2, MAEA, UBE4B, FDXR, CHTF18, SPCS2, NDUFAF4, NAMPT, TFRC, EPHA2, PRKD2, CWF19L1, MIX23, NEDD1, DCAF7, ARF4, FAM76A, HIBCH, LMAN2, MIS18A, IQGAP2, PUM3, HLA-A, RPL10, PSME2, PIN1, MAPK14, RPL28, DNAAF10, ISCA2, ARHGEF2, KIF2C, VPS51, EGLN1, DRG1, FEN1, RUFY1, RPL35A, RCC2, ARHGAP45, LASP1, GMIP, GYS1, COG7, EIF2S1, BAZ1A, ERP44, AIFM1, CLIC4, DCPS, UBE2I, NUP35, AP2M1, NAA50, NUCLEOLIN, OVCA2, RABGGTA, CPSF3, HNRNPU, PRRC2C, CAND1, HACL2, STXBP3, RNASEH1, EIF4A1, RHOT2, ADPRS, SEC22A, SEC24A, SNRPC, HNRNPDL, ELOB, SRP19, NXT2, GRK6, RPS27, CCT6A, GTPBP4, UBE2S, DPH2, EIF2B1, PCID2, ITK, KIFC1, MCMBP, RAB10, TBP, ORC5, RRP1B, VPS4B, ANKFY1, TBCD, CMTR1, UNC119B, POLD1, EDC3, KPNA1, GSTO1, PURB, NUP85, KPNA4, G3BP1, GIT1, EPHX2, EEF2, GRWD1, MTREX, SFSWAP, ARHGEF6, GMFB, SUN2, TXNRD1, MATR3, SF3B1, USP9X, TBCB, CMAS, RPL30, NDUFS6, PIP4K2A, CASP2, SQOR, NKRF, SRM, RPA3, RPL8, DDB1, STK39, LUC7L2, FTSJ3, MYL6B, SRR, RFC3, RPL10A, ZZEF1, GOSR1, SPIN1, HLA-C, INTS12, RPSA, POLR3B, UBA1, RECQL, EIF3B, DNAJC7, NPC2, CYC1, UBL5, STAT1, STK38, HMGB2, METAP1, SMU1, OSGEP, ARFGAP3, ZRANB2, ICAM3, TOR1AIP1, ATP13A1, LNPEP, FXR2, IFIT5, COG6, UNC13D, NLE1, GNPAT, NUP107, RNF214, SPTLC1, TARS1, AASDHPPT, POGZ, TPX2, STAU2, SEC23IP, GLS, PABPN1, RPS11, DDX20, MSN, HARS2, BPNT1, PEX11B, PFKL, SMYD5, DNM1L, CTBP1, NDUFA2, GOPC, UBA52, LYAR, ATP5F1A, SLC25A1, NTHL1, PPP4R3B, ZNF512, TRAPPC5, C1QBP, SUCLG1, CHURC1, NASP, GCN1, EIF1, ILK, APPL1, LDHA, SEPHS1, SNX5, FAH, UGP2, KIAA2013, BTF3, B2M, CLTB, MRPS9, CAPN1, CNP, MYEF2, DHCR24, MGST3, RBM4B, HCCS, PDS5B, EXOSC5, RNPEP, FRYL, UBE2V2, OXSR1, SAE1, HGH1, TPMT, PGD, YY2, LZTFL1, PRKRA, ADSL, PSMD12, TATDN1, GOT1, ACSS1, GSN, COPA, SLC25A4, TLE3, PAK1IP1, PSMA6, ARPC5, P4HA1, IAH1, TXNL4B, NAA15, ZNRD2, RBX1, NPM3, LDHB, PPP1R14B, HADH, AURKB, HSPA8, BRAT1, DIAPH1, ARHGDIB, NDUFA10, DERA, ALKBH5, GTF2F2, NOMO3, RB1, WASHC4, SDF2L1, TMEM209, TUBB6, ACAT1, CSNK2B, NUP133, EDC4, TRAF2, YME1L1, PSMD4, AP1M1, NSUN2, LCP1, RDH11, LBR, HTATSF1, THOP1, IMPDH2, PDE12, YWHAQ, UNC45A, RIF1, SLC25A12, AAMP, PTGES3, LAP3, GTF3C5, CENPV, MRPS5, TRRAP, GORASP2, PARP16, MYO1G, HMBS, MPST, PBRM1, RPS26, ZFPL1, MCCC2, IDH1, RPL11, OGA, SNX27, NAA40, DDX24, LSS, LANCL1, WDR48, NOL6, DSTN, GART, IPO7, BCKDHB, MIPEP, UTP4, PGM1, MRPL16, EIF3G, FSD1, XPO7, UROD, DDX39A, ARHGAP27, SRI, OSTC, RPS3, CDC42, SMARCA5, LARP1, ELP2, IMMT, ARL6IP1, MED6, OCIAD1, SAAL1, COPS6, RAB2B, PAAF1, METTL1, NME2, OGFR, EMC8, TAOK3, ST13, OTULIN, AGO2, SNRPF, PRMT1, MAPRE2, TUBB, CASP8, TOP1, POLR1A, ACAA2, TECR, CALCOCO2, ABRAXAS2, PPIB, LCK, PSME3IP1, SLC27A2, PHGDH, ATP6V1A, ISOC2, WARS1, RAP1GDS1, CBX1, MED17, PTP4A2, SEC61A1, GMDS, PRKCB, SORD, NOP9, BSG, MAK16, XPNPEP1, UBA3, U2AF2, FANCI, CLIC1, ALDH16A1, ZFP91, RHOF, IST1, MED24, NPEPPS, CTR9, SHMT2, SLC25A20, GNAO1, CTNNBL1, MTX1, PLRG1, ACTN1, EIF1AX, BLVRA, ARHGAP9, LSM7, PKN1, GTF2H2, EXOSC3, NIF3L1, POTEE, PSMC3, SMARCAD1, VKORC1, NAA10, ILF3, NIT2, GLOD4, VGLL4, GC, PTRH2, UCK2, ME2, HAUS6, TAGLN2, RIC8A, DNAJC11, LGALS1, OSTF1, PSD4, ILKAP, NOP58, ATP2A2, RPL14, SNX6, RBM25, PMVK, RALY, CBX5, TF, TBL3, LPCAT1, SKIC8, FERMT3, RAB4B, LSM14A, VARS2, PSMD13, ACP1, TMPO, ELOF1, CUL4A, ADD1, GALK1, RASA1, SURF4, DBNL, ACAA1, PPIH, MARS2, SRSF4, GDI2, RPP40, GSTP1, CNOT2, MAT2B, PSMF1, CAST, CA8, DCXR, HSPA4, SLC25A10, INTS3, CALR, OSBP2, MAD2L1, CIAO2B, PPP2R2A, ERCC1, SNRPD3, FECH, STOML2, CHMP5, PDLIM1, SCRN1, SMNDC1, VPS29, ARPC4, HNRNPA2B1, KBTBD11, HSP90AB1, TRA2B, MRM3, PKM, SHMT1, PAPOLA, ACTG1, RAP2C, CNBP, PITRM1, PGP, ACTR3, LIMA1, CDC73, DHX36, ARFGAP1, LIG3, WDR46, ACAD8, SIT1, RABAC1, EIF2S3, VPS4A, MOV10, UBR5, SNX1, SIRAL1, CSK, NUP54, CDK2AP1, FASTKD4, VAV1, ATP2B4, WDR36, RSAD1, PSPC1, VMA12, PXN, PPP6R1, NCAPG, ZC3H15, SOD1, RPLP1, HDLBP, LSG1, GSTZ1, RAB18, COPS3, PCK2, SUPT6H, PPIG, KDM3B, BAG2, TRAP1, GNPDA1, RAB8B, ZAP70, PSMB5, EIF3F, CTNNA1, GIMAP4, KDM4A, PMM2, AFG3L2, CCT7, PLBD2, CCND3, TTC1, MRPL47, PCM1, CARM1, ANXA6, ACADVL, BRD2, NAT10, CORO1C, GNAI3, PYCR2, PRPF3, INTS13, PCBP2, GSK3A, ATAD3B, GRK2, RNF25, EIF4H, RING1, HADHB, PUS1, ACAD9, PRDX6, FNTA, PRIM1, EFTUD2, RPS16, CNDP2, AAGAB, PDHB, PFKP, PES1, PPAT, EZH2, TIMM50, LMNB2, CRYZ, RPAP3, TACC3, EIF4G2, ASH2L, DHRS4, ARIH1, PRMT5, IQGAP1, MRPL45, MRPL15, PRPF4, ADA, TRIP12, DLST, ARHGEF1, POLR2G, ATP5PD, PPP2R1A, RO60, IGF2BP1, ASS1, HNRNPUL2, DNMT1, IARS1, SKP1, IDH3A, RHOC, NUP160, SFXN1, COPS4, VASP, GTF2B, TPP2, ARL6IP4, AKT1, PSMA7, ILF2, PRMT3, UBE2K, MSTO1, RPL7, MTPAP, POLD2, BRD4, AHCTF1, TCF12, SEC31A, WDR82, USP4, MED27, MTCH1, AGK, CDK6, DR1, SGTA, CPOX, SPG21, TIMCC, SPR, EMC6, HSD17B4, KLHL7, EIF4G1, STT3B, FARSB, PDPR, EEFSEC, ANXA11, RBM12, SGO1, TTF2, EEF1B2, CCT2, SP1, NOP56, TMED8, OTUD6B, PSMD6, DNPH1, VIM, NPLOC4, RACGAP1, FXR1, ABCF1, DDX1, ACSL3, MYO7B, TTC4, CLNS1A, TUBA1C, HYOU1, WDR12, ZNF706, COMMD2, RPS27A, RPL18, MRPL37, TUBB3, CD7, ENO2, PRPSAP2, MT2A, DDX51, CDKAL1, NANS, SMC2, CPSF2, TELO2, SIRT1, MORF4L2, NCKAP1L, PSMB8, MACF1, ELOVL5, BZW2, DOK1, ZNF609, HSD17B11, ARF1, SRSF1, PA2G4, TCEA1, ADK, CCT5, NEK7, ACBD3, GMFG, RTN4, DTL, NAPA, GCLC, ITGA4, ACIN1, TRMT1, GAPDH, LHPP, DDX42, RPRD1B, DNAJC10, MED31, COMMD6, GNL3, SCRN2, PNKP, SART3, NUP214, SLK, ACAT2, SEC24C, RPL37, PRKDC, PSMD1, PTPA, YWHAZ, EEF1A2, ZFAND1, PDCD11, ANXA2, BCAS2, APMAP, TLN1, GATAD2B, NDC80
